Paper: PMC5734913
Gene lists read by software from the paper's tables and supplementary files (Rummagene). Names were converted to human gene symbols, whatever the organism studied; row order is not kept.

Column: nihms899760.nxml--Gene
Caption: integrated the Simul-seq DNA and RNA data to identify 29 expressed nonsynonymous somatic mutations (**Table 1**)  Selected expressed somatic nonsynonymous variants in cancer-related genesTP53ATMEWSR1KIF3BMCM3APFAT1MADDLRP1H2AFYZNF615CSTF1
Genes (11): ATM, CSTF1, EWSR1, FAT1, KIF3B, LRP1, MACROH2A1, MADD, MCM3AP, TP53, ZNF615
